Gene lists read by software from the paper's tables and supplementary files (Rummagene). Names were converted to human gene symbols, whatever the organism studied; row order is not kept.

Genes (5): C2, SLC25A5, C4A, CD4, C3
Column: v1.xml-Table_2-Participant; v1.xml--Participant

Paper: PMC3759546
